Gene lists read by software from the paper's tables and supplementary files (Rummagene). Names were converted to human gene symbols, whatever the organism studied; row order is not kept.

Genes (9): BATF2, DUSP3, GBP2, GBP5, KLF2, SDR39U1, SERPING1, TRMT2A, TUBGCP6
Column: msphere.00864-24-s0001.docx-0-Supplemental_Table_1_Risk_signature_gene_function_1

Paper: PMC11774039
